Gene lists read by software from the paper's tables and supplementary files (Rummagene). Names were converted to human gene symbols, whatever the organism studied; row order is not kept.

Genes (11): TDRD3 ALKBH5 CEP131 XIAP ALDH1A3 YAP1 SMAD4 EGLN3 KDM4C FBXW7 TTK
Column: ol-26-06-14093.nxml--Target
Caption: precise recognition, recruitment and binding of diverse substrates for targeted deubiquitination and stabilization (41–57) (**Table I**)  Substrates and mechanisms of ubiquitin-specific peptidase 9X in cancers described in this reviewXIAPMCL-1ALKBH5SMAD4YAP1SnailCEP131TDRD3HIF-1αKDM4CTTKALDH1A3FBW7Ets-1EGLN3

Paper: PMC10618932
